Source: Rummagene, which extracts columns of genes from supplementary tables. Genes are given as human symbols even where the study used another organism, and not in the table's order.

Genes (346): A2M ABCA1 ABCC3 ACSL3 ACTB ACTG1 ACTN4 AGPAT5 AIG1 AK5 ALDH1A3 AMBN ANXA2 APOE AQP4 ARHGAP18 ARID5B ARMCX1 ARPC2 ATOX1 ATP1A2 ATP2B1 ATP5F1E BAALC BASP1 BCHE BEX1 BEX2 BEX4 C11orf96 C1QL1 CALD1 CAMK2D CASD1 CCDC88A CCN2 CD44 CD47 CD99 CDC42 CDCA7L CDH2 CDK6 CDKN1C CEBPB CEBPD CERT1 CES1 CHCHD10 CHL1 CIBAR1 CITED1 CKB CLSTN1 CLU CNR1 CNTN4 CNTNAP3B COA8 COL11A1 COL1A2 COL4A1 COL4A2 COL9A3 COX14 COX6C CSF1 CSRP2 CST3 CTH CTSC CTSF CXCL14 CYP1B1 CYP51A1 CYTL1 DAPL1 DBNDD2 DHRS7 DKK3 DNAJB11 DNAJC1 DPYSL2 DPYSL3 DRAP1 DSTN DUSP23 EDN3 EFHD2 EFNB1 EMP2 EPS8 ERRFI1 EZR F2R FABP5 FADS2 FBLN1 FBN2 FGFBP2 FKBP3 FOS FOXP1 FRMD4B FSCN1 FTH1 FTL FYN GALNT10 GAP43 GCC2 GFAP GLUL GNAI2 GNAS GNB4 GNPDA1 GPC1 GPD1 GPM6A GPM6B GPX3 GRIA1 GRIA2 GSN GSTK1 GYPC H2AC6 HDDC2 HK1 HLA-DRA HMGN1 HNRNPA1 HNRNPDL HPD HSP90B1 HTATSF1 IER2 IER3 IFI16 IFITM2 IFITM3 IFT57 IGFBP2 IGFBP3 IGFBP6 INAFM1 ISM1 ITGB4 JPT1 JUNB KCND3 KCNMA1 KIFAP3 KLF9 LAPTM4B LBH LDHB LGALS1 LGALS3 LHFPL6 LIFR LIMA1 LIMS1 LMO1 LMO3 LMO4 LRRTM3 LY6E LYPD1 LYPLAL1 MAFB MAGED2 MAL MAP1B MAP2 MARCKS MARCKSL1 MAT2A MDK MEIS2 MEST METRN MFGE8 MGMT MGST3 MMP2 MNX1 MOXD1 MRC2 MRPL36 MRPS6 MT1E MT1X MT2A MT3 MYL12A MZT2A MZT2B NDN NDUFS6 NEFL NEFM NETO2 NFKBIA NGFR NICOL1 NID1 NKAIN3 NMRAL1 NOVA1 NPNT NPY NRCAM NRP1 NSG1 NTRK2 OAF OCIAD2 OLA1 OSTC OXCT1 PCDH20 PCDH7 PCDH9 PCSK1N PDIA6 PDLIM4 PFN2 PHLDA2 PITPNC1 PLAT PLS3 PPCS PPDPF PPP1R14B PPP2CB PRDX1 PRDX6 PRMT2 PROM1 PRRX1 PRSS23 PRUNE2 PSMB6 PTMA PTPRE PTPRZ1 QKI QPCT RAB31 RAC3 RBP1 RBP7 RCAN3 RCN1 REEP5 REXO2 RFC1 RFLNB RGS17 RHOB RHOBTB3 RPS4X RRBP1 RRS1 RTN1 RTN4 S100A11 S100A6 SAP30 SARAF SAT1 SCD SCG2 SCRG1 SEC14L1 SELENOP SEMA3A SEMA5A SERINC5 SERPINH1 SESN3 SGK1 SH3BGRL3 SH3KBP1 SH3PXD2A SHC3 SHTN1 SIGIRR SLC16A9 SLC22A23 SLC5A3 SMS SOBP SOCS1 SOD2 SORL1 SOX4 SOX9 SP9 SPATS2L SPRED1 SREBF1 SRM STK17A STRAP STXBP6 SYNPR TCEAL5 TCF12 TCF4 TENM3 TKT TLR4 TMEM108 TMEM176A TMEM176B TMSB10 TMSB4X TNC TNFRSF12A TNFRSF21 TP53I11 TPD52L1 TPM4 TSC22D1 TSC22D3 TSC22D4 TSHZ2 TSPAN5 TUBA1B TUBA1C TUSC3 TXN TXNIP UBE2E3 VAMP5 VCAN VCL WSB1 YBX1 ZFAND6 ZIC1 ZNF22 ZNF385D
Column: 41467_2025_60194_MOESM7_ESM.xlsx-TypeB_subset-Unnamed_0; 41467_2025_60194_MOESM7_ESM.xlsx-TypeB_subset-gene

Genes (116): ABCC3 ACTA2 AIF1L ANXA2 AP1S2 APOE ARHGAP29 ARID5B ATP1B1 BAALC BIRC2 BMPR2 BTG1 C1orf122 CALM1 CCNG1 CD24 CD44 CERT1 CMTM8 CNR1 COL1A1 CRYAB CSRP2 CTH CTSB CXCL14 CXXC5 DBI DCLK1 DCXR DKK1 DSTN EMP1 EMP3 ENAH ENC1 FABP5 FABP7 FGFBP2 FJX1 FST GCHFR GPNMB GPX3 HES4 HEY1 HSPG2 HTRA1 ID1 ID3 IER3 IER5L IGFBP7 JAK1 LGALS1 LRRTM3 MARCKS MEST METAP2 METRN MMP2 MOXD1 MRC2 MSX1 MSX2 MT3 NAV1 NEFL NES NKAIN3 NOVA1 NPY NRCAM NRP2 NRXN3 NUDT4 NUPR1 PEG10 PGF PLAAT3 PLAAT4 PLCG2 PLIN2 PRRX1 PRSS23 PTGDS PTGES RBP1 RBP7 RCAN1 RPL37A S100A11 S100A4 S100A6 SAMD11 SAT1 SCG2 SCRG1 SERPINE2 SOD2 SOX4 SPP1 SRM STXBP6 SUB1 SULF2 TAGLN TCIM TIMP4 TNC TP53I11 TPD52L1 UNC5B VWF WSB1
Column: 41467_2025_60194_MOESM8_ESM.xlsx-TypeB_MCvsCoculture-Unnamed_0

Genes (7): GFAP HES4 HEY1 PROM1 S100A6 SOX2 TNC
Column: 41467_2025_60194_MOESM15_ESM.xlsx-Supplementary_Fig_14b-Relative_gene_expression_by_hNSPCs_exposed_to_Notch_ligands

Paper: PMC12125299 (part 2 of 2)
